Paper: PMC7674439
Source: Rummagene, which extracts columns of genes from supplementary tables. Genes are given as human symbols even where the study used another organism, and not in the table's order.

Column: 41419_2020_3150_MOESM6_ESM.docx-0-Antigens
Caption: Supplementary table 6
Genes (6): ABCG2, FUT4, EPAS1, HIF1A, PROM1, EGF
